Paper: PMC8479069
Gene lists read by software from the paper's tables and supplementary files (Rummagene). Names were converted to human gene symbols, whatever the organism studied; row order is not kept.

Column: 41467_2021_25583_MOESM4_ESM.xlsx-Supplementary_Data_1-Unnamed_3
Caption: The discovery analysis (total sample size = **1**)  Supplementary Data 1-2
Genes (33): KCNG2 PCSK9 DLGAP2 WNT7B SORD CRTAC1 DYNC2I1 RASA3 GPR78 DISP3 COL20A1 VGLL4 SLC6A18 DIRAS1 PCDHB7 YBX2 EPHA8 GBX2 DSCAML1 SLC5A1 KCNK3 CLDN6 SNAPC2 LIAT1 PCDHB3 EXD3 KIF26B SLC35F3 AKR7A3 OPCML FANCC PCDHB15 DNAH17

Column: 41467_2021_25583_MOESM4_ESM.xlsx-Supplementary_Data_1-Unnamed_6
Caption: The discovery analysis (total sample size = **1**)  Supplementary Data 1-2
Genes (72): RIMBP2 RASA3 TGFBR3L SLC35F3 KCNE1 DIS3L2 JAKMIP1 DIRAS1 KCNK3 CEP170B GET1 NUPR2 KCNF1 DLGAP2 ZNF267 MAP2K3 SORD FEM1A AURKC CRYAA DISP3 COL20A1 GPR78 AKR7L KCNG2 POTEA FOXL1 DDX11 PCDHB15 SLC6A18 PCDHB7 CLDN6 SALL3 AKR7A3 YBX2 STK33 DSCAML1 PCSK9 PCDHB3 OPCML SPACA7 IRX4 CHST15 PTPRN2 PCDHGA1 KIF26B DYNC2I1 ZNF274 IFITM2 GSC EXD3 TENT4A VGLL4 GRK4 SLC5A1 WNT7B ALG10 PANX2 APBA2 ALG10B EPHA8 TAF4 FAM53A SLC29A4 LIAT1 GBX2 DNAH17 FANCC CRTAC1 RTP5 HGSNAT PCDHB14
